Source: Rummagene, which extracts columns of genes from supplementary tables. Genes are given as human symbols even where the study used another organism, and not in the table's order.

Genes (295): ABCA4 ABCC6 ABHD12 ACBD5 ACO2 ADAM9 ADAMTS18 ADGRA3 ADGRV1 ADIPOR1 AFG3L2 AGBL5 AHI1 AHR AIPL1 ALMS1 ARHGEF18 ARL2BP ARL3 ARL6 ARMS2 ARSG ASRGL1 ATF6 ATOH7 ATXN7 BBIP1 BBS1 BBS10 BBS12 BBS2 BBS4 BBS5 BBS7 BBS9 BEST1 C1QTNF5 C2 C3 CA4 CABP4 CACNA1F CACNA2D4 CAPN5 CC2D2A CCT2 CDH23 CDH3 CDHR1 CEP164 CEP19 CEP250 CEP290 CEP78 CERKL CFAP410 CFAP418 CFB CFH CHM CIB2 CISD2 CLCC1 CLEC3B CLN3 CLRN1 CNGA1 CNGA3 CNGB1 CNGB3 CNNM4 CNOT9 COG6 COL11A1 COL2A1 COL9A1 CRB1 CRX CSPP1 CTNNA1 CYP4V2 DCUN1D1 DHDDS DHX38 DMD DNM1L DRAM2 DTHD1 EFEMP1 ELOVL1 ELOVL4 EMC1 ERCC6 ESPN EXOSC2 EYS FAM161A FBLN5 FLVCR1 FSCN2 FZD4 GAR1 GDF6 GNAT1 GNAT2 GNB3 GNPTG GPR179 GRK1 GRM6 GUCA1A GUCA1B GUCY2D HARS1 HBM HGSNAT HK1 HMCN1 HMX1 HTRA1 HTRA3 IDH3B IFT140 IFT172 IFT27 IFT38 IFT81 IMPDH1 IMPG1 IMPG2 INPP5E INVS IQCB1 ITM2B JAG1 KCNJ13 KCNV2 KIAA1549 KIF11 KIZ KLHL7 LAMA1 LCA5 LRAT LRIT3 LRP5 LZTFL1 MAK MAPKAPK3 MERTK MFN2 MFRP MFSD8 MKKS MKS1 MT-ATP6 MTRFR MTTP MVK MYO7A NBAS NDP NEK2 NEUROD1 NMNAT1 NPHP1 NPHP3 NPHP4 NPTX2 NR2E3 NR2F1 NRL NYX OAT OFD1 OPA1 OPA3 OPN1LW OPN1MW OPN1SW OR2W3 OTX2 PAF1 PANK2 PAX2 PCARE PCDH15 PCYT1A PDCD2 PDE6A PDE6B PDE6C PDE6G PDE6H PDZD7 PEX1 PEX2 PEX7 PGK1 PHYH PITPNM3 PLA2G5 PLK4 PNPLA6 POC1B POC5 POMGNT1 PRCD PRDM13 PROM1 PRPF3 PRPF31 PRPF4 PRPF6 PRPF8 PRPH2 PRPS1 RAB28 RAX2 RB1 RBP3 RBP4 RCBTB1 RD3 RDH11 RDH12 RDH5 REEP6 RGR RGS9 RGS9BP RHO RIMS1 RLBP1 ROM1 RP1 RP1L1 RP2 RP9 RPE65 RPGR RPGRIP1 RPGRIP1L RS1 RTN4IP1 SAG SAMD11 SDCCAG8 SEMA4A SLC24A1 SLC25A46 SLC38A8 SLC7A14 SNRNP200 SPARC SPATA7 SPP2 TEAD1 TIMM8A TIMM8B TIMP3 TLR3 TLR4 TMEM126A TMEM216 TMEM237 TNFRSF17 TOPORS TREX1 TRIM32 TRNP1 TRNT1 TRPM1 TSPAN12 TTC8 TTLL5 TTPA TUB TUBGCP4 TUBGCP6 TULP1 UNC119 USH1C USH1G USH2A USP7 VCAN VSX2 WDPCP WDR19 WFS1 WHRN ZNF408 ZNF423 ZNF513
Column: mmc2.xlsx-Sheet1-Table_S1_List_of_genes_and_loci_considered

Paper: PMC11613597
